Source: Rummagene, which extracts columns of genes from supplementary tables. Genes are given as human symbols even where the study used another organism, and not in the table's order.

Genes (13): ACTB CXCL8 IFNG IL10 IL11 IL12A IL1A IL1B IL2 IL6 LIF PPIA RPL19
Column: pone.0075571.s001.docx-0-Gene_symbol
Caption: Trial Protocol. (DOCX)  Click here for additional data file

Genes (11): CXCL8 FOXP3 IFNG IL10 IL11 IL12A IL1A IL1B IL2 IL6 LIF
Column: pone.0075571.s001.docx-1-Gene_ID; pone.0075571.s001.docx-2-Gene_ID
Caption: Trial Protocol. (DOCX)  Click here for additional data file

Genes (6): CXCL8 IL10 IL11 IL12A IL1B LIF
Column: pone.0075571.s001.docx-3-Gene_Name
Caption: Trial Protocol. (DOCX)  Click here for additional data file

Paper: PMC3808391
